Paper: PMC4579611
Gene lists read by software from the paper's tables and supplementary files (Rummagene). Names were converted to human gene symbols, whatever the organism studied; row order is not kept.

Column: 13059_2015_Article_756.nxml--TF
Caption: motifs match a motif for a known co-factor. The results are presented in Table **3**  Co-factors identified in the top 10 motifs predicted by each method for the human validation datasetMAXHCFC1CEBPBSREBF1TCF7L2STAT1TAL1
Genes (9): KLF4, NANOG, SMAD1, ESRRB, SOX2, CTCF, STAT3, POU5F1, ZFX

Column: 13059_2015_Article_756.nxml--Unnamed_0
Genes (7): HCFC1, STAT1, TCF7L2, SREBF1, MAX, CEBPB, TAL1
